Paper: PMC11750479
Source: Rummagene, which extracts columns of genes from supplementary tables. Genes are given as human symbols even where the study used another organism, and not in the table's order.

Column: mmc1.docx-0-Supplementary_Table_1_Identification_of_DEGs_between_high_and_low_stromal_score_groups
Genes (529): ADAMTS14, GBP1, GBP3, ADGRV1, PGM5, SLC7A8, TMEM176A, SLCO2A1, PDCD1LG2, APOD, MME, CLEC3B, C1QB, HSPA12B, PRICKLE2, GYPC, OPN3, SFRP2, ANOS1, FXYD6, PIK3R5, FGD2, ADA2, HLA-DOA, RHPN2, FPR1, LRRC15, SMPD3, BAMBI, FCGR3A, NOTUM, EPCAM, NMNAT2, FCGR2C, FRMD7, LPAR6, CCDC170, TASL, LAIR1, CYP1B1, ENTREP1, RHBDL2, TNFSF8, AIM2, SIGLEC9, DCLK1, FAM13C, FABP4, NGEF, TMCC2, MSC, CASP1, BAALC, MS4A6A, SOD3, CDK6, PHOSPHO1, MYOM2, HTRA1, AMPH, EDIL3, TGFBI, LY96, PIK3CG, KCNE4, FGL2, ST6GALNAC2, SLCO2B1, HCST, HRCT1, CFH, SNX20, PLXDC1, PTAFR, KIAA1549L, FBN1, KCNQ3, HLA-DPB1, ADAMTS4, XAF1, PLS1, SIGLEC7, MSR1, ARHGAP22, CYP26B1, GASK1B, IFI44L, ACSM5, PODN, DCN, ADAP2, GEM, CALD1, IL18, MATN3, CFB, CD93, SRPX, ACSL5, ITM2A, DSE, IL10RA, GPIHBP1, GIMAP8, SOX17, TAGLN, PLD4, EFNA5, SLC36A2, HLA-DMB, MRC1, NNMT, COL14A1, LRRC32, CDCA7, MFAP4, COL8A2, ARSJ, AGTR1, NRXN3, PLXNC1, TSHZ2, PCDHGB7, EPYC, ACTA2, SIRPB2, ZIC5, BASP1, CXCL14, CRISPLD1, CTSS, GIMAP6, EMILIN3, TRIM22, LTBP2, LPAR5, PRND, SEMA3G, MNDA, PLXDC2, PDE4B, CD3E, TMEM108, LILRB1, SULF2, SCN1B, CSF2RB, APOL1, SLC8A3, AKT3, CD209, PLEK, HLA-DRB1, CEBPA, GRIN2D, CDC50B, CRTAM, CD37, DKK1, BLNK, HBB, RIPK3, C3AR1, ECM2, CD53, PHLDB2, ZNF521, CST7, EGFR, ARHGAP30, COL3A1, GIMAP2, CIITA, RASD2, ADAM28, EPHA3, LILRB5, IGSF10, HMCN1, ADAMTSL1, DLX4, GALNT15, TM4SF1, FAR2, PDGFRB, CXADR, AEBP1, C1QTNF6, PAWR, TREM2, S1PR1, RASSF9, C2, GGT5, SMOC1, SMOC2, EMB, CH25H, HLA-DRB5, OLFML1, NID2, SORL1, IGFBP7, ALOX5AP, COL6A2, PTGER2, GPR85, HAPLN1, MAF, GABRE, THEMIS2, GAS6, GPR65, C14orf180, PDE3A, FCGR2B, S100A16, HLA-DQA1, VCAM1, KIF25, TRIM7, HPGDS, CALHM5, KCNJ5, LDB2, SPON2, SLC9A2, C3orf80, CHI3L2, HMOX1, XPNPEP2, CARD11, GIMAP5, SAMD11, CPM, CRISPLD2, C1RL, C1QC, TRPM2, IRF8, GPNMB, TMEM273, LTK, SLC40A1, IGF1, PRSS23, EGFLAM, VSIG4, GAS1, CCN5, COCH, VMO1, COL16A1, PCDHB7, IKZF1, INSRR, CORIN, PLAU, BANK1, MS4A7, MS4A14, SLC7A7, GJA4, ZIC2, MID2, RCOR2, RFX8, HBA2, APOL6, CYFIP2, IL1R2, VAV1, CSTA, CLEC5A, CSF1R, FCGR1A, GREM1, GLIPR1, LYZ, TSPAN18, DSEL, TNFSF13B, TNFSF10, PCED1B, KBTBD11, SOST, TMC8, SSC5D, CLEC2B, CLIC2, HLA-DQB1, FCGBP, SLC11A1, ODAD2, PODNL1, GJA5, GIMAP1, HES6, FAM107A, CD200R1, CD74, CD52, GGTA1, CCDC80, PHOSPHO2-KLHL23, C1QTNF7, FGF7, CARD6, MMRN1, C6orf132, ARSL, LUM, CD2, LY86, ERBB4, DKK2, SERPINE1, CD14, LOXL1, TLR4, SLC15A3, CSF3R, PCNX2, PDE1B, P4HA3, SPAG17, C3, SAMSN1, CLEC14A, APLNR, C1QA, ARHGAP28, HAPLN3, CD163, ABI3BP, CD248, CYP2S1, P2RY13, MAN1A1, SSPN, C1orf162, PPP1R16B, DEPP1, NLRP3, COL6A1, DMD, TLL1, KAZALD1, MN1, CAV2, CTXN1, IL34, F13A1, CCL2, KLHL23, MT1M, CXCL12, CHML, HRH1, MRGPRF, SEMA3A, PCDH1, OLFML2B, C1R, MMP28, KCNH3, GBP5, ISLR, NHSL2, ACTG2, FPR3, CDH5, FAM180A, TMEM38A, MPEG1, TMEM176B, RUBCNL, ERAP2, EGFL6, ITGA11, STEAP4, DOCK2, DIRAS3, TEK, TLR7, EPAS1, SPARCL1, SPATA6, HOMER2, MDGA1, SBK1, CCDC3, FAP, C1QTNF3, COL6A3, DDO, FLRT3, LGR6, COL5A3, STK32B, KLRD1, ANO5, ENPEP, SUSD3, ITGAM, EHD2, PHYHD1, TMIGD3, RNF112, TCIM, BAIAP2L1, IGFBP4, CRYBG1, ADAMTS15, GBP4, C5AR1, POU2F2, APBB1IP, CLEC1A, LRRC25, CX3CR1, NIPAL2, SIGLEC1, CTTNBP2, CD28, LURAP1L, STAB1, OLFML3, ZNF469, ECSCR, MMP11, MRO, MXRA5, DAB2, C1S, CYP7B1, SLAMF8, POSTN, PTGFR, AOAH, ANPEP, SCN5A, WNT5B, MEIS3, TLR8, STEAP1, LGI2, KIF26B, COL11A2, IRAG1, CNTN1, FYB1, TMEM200A, ARHGEF5, TNS1, HLA-DMA, IL32, AIF1, BNC2, FCGR2A, FOXP1, LCP2, NTN4, CNKSR2, RAMP3, HEPH, TRAF3IP3, HLA-DPA1, HGF, CYBB, C1orf115, ARSI, CACNA1C, DLX2, DOC2B, APOE, OGN, GPR84, COMP, MMP19, ASPN, SFRP4, GRIK2, SAPCD2, P2RY6, RGS5, CFI, MYEF2, DDIT4L, THBS2, TPD52, SASH3, HBA1, DLX3, RASGRP4, DPYD, CXCL13, CPNE7, EDNRA, TIMP4, HAS2, GFPT2, PARVG, PTPRZ1, APCDD1L, GIMAP4, GPR34, MFNG, COL15A1, PRRX1, THY1, TNFAIP6, CILP, HLA-DRA, FOLR2, FBLN5, TLR2, LILRB2, LYVE1, FOLR1, CCDC85A, TDO2, SYNC, TLR1, CAV1, LTB, ROR1, ANGPTL2, MS4A4A

Column: mmc2.docx-0-Supplementary_Table_2_Identification_of_DEGs_between_high_and_low_immune_score_groups
Genes (640): HLA-DPB1, GALNT16, CEBPA, FGFR4, F11R, SLCO5A1, SPP1, FCGRT, TIE1, CCL5, CORO1A, VAV1, NPIPB15, ULBP1, TYROBP, PTPRO, GIMAP2, CYBA, GAB3, IL1RN, PTK2B, LPAR5, CIMAP1B, PTAFR, ACSL5, IL32, RAC3, LOC107987462, MPEG1, SRGN, SAMSN1, SQOR, LRRC25, ITGB2, RYR3, ADAM11, GRAMD2A, CTSB, ADAMDEC1, GIMAP6, CDCP1, SOX17, FGD2, RASGRP4, WAS, PIK3R5, TNFSF13B, SH3GL2, SIGLEC15, NKX3-2, PIPOX, ARHGAP9, SDS, CCR5, CD37, APOL1, CD300A, MYCT1, PTPN7, SLC9A7, C1QA, DUSP6, CCL4L1, TFEC, ERAP2, ITGAM, ATP6V0D2, RTP4, LIPG, KCNH3, MMP13, TMEM150B, LGALS3BP, FCER1G, CD86, IFITM1, TLR7, TMC8, DDO, CSF1, HCLS1, DNAH10, GJA4, C5AR1, FPR3, PILRA, CRTAM, OTULINL, DOCK8, RORA, RBM47, TBXAS1, ETV1, ARHGAP30, TET1, KYNU, APOE, BATF, PTPRC, GIMAP4, PLCG2, TIPE2, GPR137B, APOL3, SUCNR1, CASP1, CACNA1G, GPR84, GPSM3, RANGRF, KCNMB1, LCP1, BCL11B, RASAL3, PSMB10, DOK2, APOL6, ARL11, DENND1C, IKZF1, NRROS, TCIM, SLC15A3, BATF2, ZNF385B, APOC1, FPR1, TFPI, CXCL16, CSTA, TSPOAP1, CYBB, C16orf54, RNASE1, SIGLEC10, GPRC5A, TNFRSF11A, SLC9A2, TNFSF12, OAS1, PARM1, AIF1, SIRPA, VAMP8, HPGDS, RGS1, TRAF3IP3, LPXN, CD300LF, CD3E, SORL1, BEGAIN, LAT2, PITPNM3, MS4A4A, APOBR, BLNK, RTN1, HMOX1, LAIR1, LILRB3, LAPTM5, TNFSF8, SAT1, RCSD1, NCF4, PLD4, NLRC4, CALHM6, TRPC4, AHNAK2, KIRREL2, ARHGDIB, B2M, SPSB4, NTSR1, SERPINA1, VSIR, SIGLEC14, GGTA1, VNN1, CD53, APOL4, CD2, RAP1GAP, SIGLEC9, HS3ST1, WDFY4, MNDA, TIMP1, REEP6, SPN, PLCB2, SLC49A3, SOX6, ISG15, ZBED6, NCF2, MEOX2, CTSZ, CREG2, COLGALT2, CCBE1, SLC37A2, LAMA1, HRH2, SLCO2B1, LYZ, F13A1, NFE2, FCGBP, FERMT3, HLA-E, FCGR2C, IGFBP7, CD209, CYP51A1, TLR8, DPYD, ADGRE2, TLR4, SIRPB2, ZC3HAV1L, PLEKHO2, MAPK13, PRF1, CHDH, TMSB4X, CD4, CASS4, HLA-DPA1, CTSK, SLC22A1, LY96, PTPN6, HLA-DRB5, SCARF1, CD163, PSD4, MSR1, IL10RA, CCL3, MKX, NCF1, HLA-DQB1, KIAA0040, ENPP1, MS4A7, OLR1, TMIGD3, FLRT1, SDSL, SUSD3, DDN, PSMB8, ZNF711, DAPP1, LAG3, TMEM179, EBI3, BAALC, FOLH1, LOC107987425, ADA2, TNFRSF14, RGS18, PSTPIP1, CTSS, PLEK2, GPIHBP1, NCR3LG1, HK3, SIGLEC7, FGL2, FCMR, HCK, SLAMF8, PTPRJ, POU2F2, TBX4, GBP2, BORCS6, NPC2, HSD3B7, CD7, DPP4, UBE2L6, SULT1B1, GIMAP7, CALCR, ACP5, IKZF3, GNA15, CCDC88B, GMFG, MYO1F, ADAMTS18, NEB, RIPPLY3, SNCG, MS4A6A, HLA-F, IL1B, SLAMF6, FCGR3A, TPPP, TRIM9, INPP5D, TMEM86A, ITGAL, CSF1R, IL12RB1, P2RY6, RUFY4, LILRB2, TRIM22, PKIB, LTBP2, HLA-DMB, KLHL11, CARD16, ADAP2, SNX10, BTK, CD200R1, CD33, GIMAP1, CYP2S1, SPINT2, TCIRG1, CLEC7A, ADRA1D, CD28, SSX1, RASSF4, EMILIN3, AMIGO2, COL2A1, SELPLG, LMO2, PRND, GCA, PPM1E, LILRA6, HAVCR2, TMEM176B, BST2, MYLK4, ACRBP, TM4SF1, PPFIA4, GJA5, CATSPER1, SLC11A1, PTGS1, KLHL6, PYCARD, CD1D, TNFSF10, IGSF6, IL7R, IFI27, CD72, P2RY13, ZMYND15, CSF2RB, MMP9, DCSTAMP, CCL4L2, LPAR6, VMO1, NDRG4, IGSF21, CD8A, PDK1, IRAG2, CNTFR, RGS10, IFI30, AMPD3, GCNT2, GASK1B, ARHGAP15, ZNF460, PLEK, GLRX, LILRB1, IL18, GRAP, GRN, CASP10, ARHGEF26, F5, TRAPPC1, PRUNE2, AOAH, MPP1, CX3CR1, PDGFA, LGALS9, HLA-A, APBB1IP, C1QL4, RIPK3, GIMAP5, CLEC5A, TRPM2, GRAP2, SLC9B2, JPH1, CD14, SLC2A5, ZAP70, DOK3, EMB, NKG7, RHOH, MRC1, CLEC4A, CDH23, TRPV3, CARD11, CD40, VAMP5, IGFLR1, CSF3R, CYTH4, RAB20, MILR1, SAMHD1, PTPRE, FOLR2, MUC1, SLC46A3, LST1, BEX4, PTPN22, GPX1, SIM2, C3AR1, ANK2, TYMP, ABI3, ARHGAP4, VWA5A, MFNG, MVP, TLR2, PRKCH, GYPC, TRPV2, CLDN5, PRPH, ST3GAL6, S100A3, THEMIS2, PCED1B, STAB1, GBP4, KLRD1, PPARG, IL15RA, ITGAX, SCIMP, S100A9, APLNR, HCST, UNC13D, SRPK3, LCP2, NLRP3, ANPEP, TM4SF19, PDE1B, LTB, ADAM8, GBP1, RBP7, CRACDL, SH3TC1, SLC25A20, FGFBP2, MYO1G, BARX1, FCGR2A, HLA-DRB1, CBLN4, ADAM28, HLA-DQA1, SELL, C1QC, HLA-DOA, EPYC, GNGT2, CD84, PLAAT4, ATP6V0E1, CD22, TAFA5, CAPG, MLKL, SLA, ECSCR, ALOX5, NPL, CFAP251, FLNC, BEND5, CD68, SLC43A2, JAK3, NFAM1, ALDH1A1, TNFRSF9, CD180, GPR153, CIITA, CFI, TMEM273, CPM, SIGLEC1, HLA-DMA, CCL2, IRF8, MMP19, FUCA1, GSAP, SP6, SPI1, NANOS1, RENBP, GPR34, EVI2B, PLAT, PIK3AP1, CST3, STXBP2, ST14, CXCL9, UBASH3B, SHTN1, CACNA2D4, RAC2, CD6, UCP2, FYB1, SLAMF7, TREM2, C2, C1orf162, LCK, SCML2, C3, VSIG4, TLR1, WNK2, BIRC3, SLC12A5, EEF1A2, NCKAP1L, TMEM255B, MBP, CXCL10, GNAZ, DPEP2, LILRB4, TMEM229B, DEF6, HYAL1, IFITM3, RNASE6, PSMB9, LYL1, CCR1, KMO, GIPR, FCGR2B, GZMA, AHRR, CD163L1, PRKCB, SLC7A7, CSF2RA, KIF26A, ALOX5AP, CYSLTR1, CLEC2B, NDP, ARHGAP25, MS4A14, HSPB8, TMEM176A, LY86, IL2RG, LOC102725035, CCL4, GPR65, CCRL2, IRF5, BIN2, COCH, IFITM2, FCGR1A, MLPH, KCNJ5, CD52, DOCK2, USP37, RAMP3, RTN4R, CD300C, ENHO, TASL, JAML, WNT11, TGM2, ARHGEF4, DUSP4, PKP1, PRDM1, LILRB5, C1QB, HLA-B, CYTIP, BNIP3, HLA-DRA, OSCAR, HLA-DQB2, SECTM1, CD74, PARVG, PIK3CG, SASH3, GIMAP8, CD48, ADGRG6, VCAM1, SPINT1, CETP, SNX20

Column: mmc3.docx-0-Supplementary_Table_3_Identification_of_200_overlapping_DEGs_that_simultaneously_exhibiting_significant_expression_levels_in_both_comparing_groups
Genes (196): GIMAP5, FPR1, POU2F2, TRPM2, MPEG1, GIMAP6, SLC7A7, LILRB1, HLA-DMB, GPR84, GBP4, SUSD3, SLCO2B1, TNFSF13B, TREM2, SORL1, SIGLEC7, HLA-DOA, CYP2S1, TMEM176A, THEMIS2, ITGAM, EMILIN3, C5AR1, GIMAP4, TRIM22, MS4A6A, LPAR6, PIK3R5, TMEM176B, CD163, CD28, IL10RA, FCGR2C, CYBB, LCP2, VSIG4, LAIR1, MMP19, CARD11, LY86, FYB1, IL32, CD200R1, DPYD, VMO1, APOE, HLA-DPA1, HLA-DRB1, CPM, BLNK, MNDA, TNFSF10, C1QC, CRTAM, HLA-DMA, CD37, CX3CR1, C1orf162, TMC8, GBP1, HLA-DRB5, KCNJ5, AOAH, ACSL5, PLD4, CD3E, ADAM28, PCED1B, MS4A7, AIF1, TCIM, TASL, P2RY13, MFNG, RASGRP4, CLEC2B, PLEK, PIK3CG, LILRB2, COCH, C1QB, LY96, APOL6, PTAFR, CD14, F13A1, FGL2, CEBPA, SAMSN1, C1QA, P2RY6, GIMAP8, HLA-DRA, VCAM1, CD74, DDO, HPGDS, APOL1, SOX17, C3AR1, CSF1R, LPAR5, APBB1IP, SIGLEC9, DOCK2, FCGR2A, APLNR, GJA5, CSF2RB, SLC11A1, FOLR2, ADAP2, EMB, CFI, CSF3R, FCGR1A, ARHGAP30, RIPK3, CD53, SASH3, CIITA, CASP1, GJA4, ADA2, TRAF3IP3, ALOX5AP, SLC9A2, CD209, FCGBP, TLR8, IGFBP7, SIRPB2, MSR1, GIMAP2, ERAP2, C3, FCGR2B, FPR3, TMIGD3, RAMP3, HLA-DQA1, TLR2, KLRD1, KCNH3, CTSS, GIMAP1, NLRP3, SLC15A3, C2, STAB1, LTBP2, SIGLEC1, CD2, MRC1, CD52, FGD2, TLR1, TMEM273, IKZF1, TLR7, SLAMF8, IRF8, EPYC, GASK1B, LTB, PARVG, VAV1, LYZ, TLR4, MS4A4A, GPIHBP1, GPR34, HMOX1, ANPEP, MS4A14, PDE1B, HLA-DPB1, CLEC5A, SNX20, TM4SF1, LRRC25, PRND, BAALC, GYPC, GGTA1, HLA-DQB1, ECSCR, CSTA, TNFSF8, CCL2, FCGR3A, HCST, IL18, LILRB5, GPR65

Column: mmc4.docx-0-Supplementary_Table_4_Identification_of_102_metastasis-associated_DEGs_in_GSE21257
Genes (69): GJA1, C1orf162, KPNA2, CD74, PTGES3, RPL27A, FGFR3, CPE, FCGR2A, CDH2, CDH11, NPTX2, HLA-DMA, TYROBP, HLA-DPA1, IRF8, HLA-DQA1, HLA-DMB, CD86, CD163, C1QB, ZFP36L1, HCLS1, HLA-DOA, TSLIG3A, HLA-DRB4, FPR3, FGL2, GAGE5, RPLP1, SUMO2, ALOX5AP, VAMP8, PRSS35, FHL2, MS4A6A, LDHB, HLA-DRA, SERPINA1, CD14, IFI27, RPS28, C1QC, RPL23, ITGB2, CXCL10, HCST, PTMA, AIF1, ALOX5, NDUFB9, GIMAP4, JAML, S100A8, GAGE8, HLA-DRB3, SPINT2, HSPA1A, RPL14, CDH15, LYZ, HLA-DQB1, THRA, VSIG4, CCL8, ISLR, C1QA, FCER1G, ATP1B3
